Gene lists read by software from the paper's tables and supplementary files (Rummagene). Names were converted to human gene symbols, whatever the organism studied; row order is not kept.

Genes (563): ABCB1 ABCC1 ABCG2 ABL1 ACE ACE2 ACHE ACLY ADAM17 ADAM9 ADCY5 ADH1A ADH1B ADH1C ADK ADORA1 ADORA2A ADORA2B ADORA3 ADRA2A ADRA2C ADRB1 ADRB3 AGPAT2 AGTR1 AHCY AHCYL1 AHR AKR1A1 AKR1B1 AKR1B10 AKR1C1 AKR1C2 AKR1C3 AKR1C4 AKT1 ALB ALDH2 ALK ALOX12 ALOX15 ALOX15B ALOX5 ALPG ALPL AMPD2 AMPD3 AMY1A AMY2A ANPEP AOC3 APEX1 APP AR ARG1 ATIC AURKA AURKB AVPR2 AXL BACE1 BACE2 BAD BBOX1 BCHE BCL2L1 BHMT2 BIRC2 BIRC3 BRAF CA1 CA12 CA13 CA14 CA2 CA3 CA4 CA5A CA5B CA6 CA7 CA9 CACNA2D1 CAMK2B CAPN1 CAPN2 CASP1 CASP8 CBR1 CCNA2 CCNB2 CCNB3 CCNC CCND1 CCND2 CCND3 CCNE1 CCR1 CD38 CDC25A CDC25B CDC25C CDC45 CDC7 CDK1 CDK2 CDK4 CDK5 CDK5R1 CDK6 CDK8 CES1 CES2 CFB CFD CFTR CHEK1 CHEK2 CHIA CHRNA3 CHRNA4 CHRNA7 CHRNB2 CHRNB4 CLK1 CLK3 CNR1 CNR2 COMT CPA1 CPA3 CPB1 CPB2 CPN1 CRHR1 CSF1R CSNK1A1 CSNK2A1 CTSB CTSD CTSE CTSL CTSS CXCL8 CXCR1 CXCR2 CYP19A1 CYP1A2 CYP1B1 CYP24A1 CYP2A6 CYP2C19 CYP2C9 CYP3A4 DAO DAPK1 DDO DHFR DNM1 DPP4 DPP7 DRD1 DRD2 DRD3 DRD4 DUSP3 DYRK1A DYRK1B DYRK2 ECE1 EDNRA EGFR EGLN1 EGLN3 ELANE ENPEP EPHB2 EPHB4 EPHX2 ERBB2 ERN1 ESR1 ESR2 ESRRA ESRRB EZR F10 F2 F2R F3 FABP2 FABP3 FABP4 FABP5 FAP FDFT1 FFAR1 FGF1 FGF2 FLT1 FLT3 FLT4 FNTA FNTB FOLH1 FOLR1 FOLR2 FPGS FPR2 FTO FUCA1 FURIN FUT7 FYN G6PD GABBR1 GABBR2 GABRA1 GABRA2 GABRA3 GABRB2 GABRG2 GABRR1 GART GCGR GFPT1 GHRHR GLO1 GPBAR1 GPR35 GRIA1 GRIA2 GRIA4 GRIK1 GRIK2 GRIK3 GRIK5 GRK6 GRM1 GRM2 GRM3 GRM4 GRM5 GRM6 GRM7 GRM8 GSK3B GZMB HAO1 HCAR2 HCK HDAC1 HDAC3 HDAC6 HDAC8 HGFAC HLA-A HNF4A HPGDS HPRT1 HPSE HRAS HSD11B1 HSD11B2 HSD17B1 HSD17B14 HSD17B2 HSD17B3 HSP90AA1 HSP90AB1 HSP90B1 HSPA1A HSPA5 HSPA8 HTR1A HTR1B HTR1D HTR1E HTR2A HTR2B HTR2C HTR3A HTR5A HTR6 HTR7 HTT IDO1 IGF1R IGFBP1 IGFBP2 IGFBP3 IGFBP4 IGFBP5 IGFBP6 IL2 IMPDH1 IMPDH2 INSR ITGA2B ITGB3 JAK1 JAK2 JUN KAT2B KCNH2 KCNN4 KDM2A KDM3A KDM4A KDM4B KDM4C KDM4E KDM5B KDM5C KDM6B KDR KIF11 KISS1R KIT KLK1 KLK2 KLK3 KMO KYNU LAP3 LCK LDHA LDHB LGALS3 LGALS4 LGALS7 LGALS8 LIMK2 LNPEP LTA4H LTB4R LYN LYPLA1 LYPLA2 MAG MAOA MAOB MAP2K1 MAP3K1 MAPK1 MAPK10 MAPK3 MAPK8 MAPK9 MAPKAPK2 MAPT MCL1 MDM2 MET METAP2 MGAM MGLL MIF MME MMP1 MMP12 MMP13 MMP14 MMP2 MMP3 MMP7 MMP8 MMP9 MPG MPO MTOR MYLK NEK2 NEK6 NFE2L2 NOS1 NOS2 NOS3 NOTUM NOX4 NPC1L1 NQO2 NR1H4 NR1I2 NRP1 NTRK1 NTSR1 NTSR2 NUAK1 NUDT1 OAT P2RX3 P2RX7 P2RY12 PAOX PARP1 PARP2 PCSK6 PDE10A PDE5A PDF PDGFRB PDK1 PDPK1 PEPD PFKFB3 PGA5 PGC PGF PHF8 PIK3CA PIK3CB PIK3CD PIK3CG PIK3R1 PIM1 PIM2 PIM3 PITRM1 PKN1 PLA2G10 PLA2G1B PLA2G2A PLA2G5 PLAT PLAU PLG PLK1 PLK4 PNMT PNP POLB PON1 PPARA PPARD PPARG PPM1B PPP1CC PPP2CA PPP2R5A PRKACA PRKCA PRKCB PRKCD PRKCE PRKCH PRKCQ PRKDC PSMB5 PTGDR2 PTGER1 PTGER2 PTGER3 PTGER4 PTGES PTGFR PTGS1 PTGS2 PTK2 PTK2B PTPN1 PTPN22 PTPRA PTPRC PTPRS PYGL PYGM QDPR QPCT RAC1 RAF1 REN RET RIPK2 RNPEP ROCK1 RORC ROS1 RPS6KA1 RPS6KA3 RPS6KA5 RXRA SELE SELL SELP SERPINA6 SERPINE1 SF3B3 SHBG SI SIGMAR1 SIRT2 SLC16A1 SLC19A1 SLC1A1 SLC1A2 SLC22A12 SLC22A6 SLC28A2 SLC28A3 SLC29A1 SLC46A1 SLC5A1 SLC5A2 SLC5A4 SLC6A1 SLC6A11 SLC6A12 SLC6A13 SLC6A2 SLC6A3 SLC6A4 SLC6A9 SLC7A5 SMARCA2 SNCA SORD SPHK1 SQLE SRC SRD5A2 SSTR1 SSTR2 SSTR3 SSTR4 SSTR5 STAT3 STS SYK TAAR1 TACR1 TAS2R31 TBK1 TBXA2R TBXAS1 TDO2 TERT TH THRA THRB TLR4 TLR9 TNFRSF10A TNKS TNKS2 TNNC1 TNNI3 TNNI3K TOP1 TOP2A TRPA1 TTR TXK TYMS TYR UGT2B7 VCP VDR VEGFA VHL WEE1 XDH XIAP
Column: 12884_2025_7999_MOESM2_ESM.xlsx-sheet_2-Common_name

Genes (351): ABAT ABCB1 ABCC1 ABCC8 ABHD6 ACE ACLY ACP1 ADAMTS5 ADCY10 ADORA1 ADORA2A ADORA2B ADORA3 ADRA2B AGTR1 AKR1B1 AKR1B10 AKR1C2 AKR1C3 AKR1C4 ALK ALOX12 ALOX15 ALOX15B ALOX5 ALOX5AP AMPD3 APH1A APH1B APP AR ATP12A AVPR2 BACE1 BBOX1 BCHE BCL2 BCL2L1 BRAF BTK CA1 CA12 CA13 CA14 CA2 CA3 CA4 CA5A CA5B CA6 CA7 CA9 CAPN1 CCKAR CCKBR CD81 CDC25A CDC25B CDK5 CES1 CES2 CHEK1 CHRNA7 CLK1 CMA1 CNR1 COMT CPA1 CPN1 CPT1A CPT1B CTSD CTSG CTSS CXCR2 CYP17A1 CYP19A1 CYP1A2 CYP24A1 CYP26A1 CYP26B1 CYP2C19 CYP2C9 CYP3A4 CYP51A1 DAGLA DAGLB DAO DAPK3 DBH DGAT1 DNMT3B DRD1 DRD2 DRD3 DUSP3 DYRK1B ECE1 EDNRA EGFR EGLN1 ELANE ENPP2 EPHX1 EPHX2 ERBB2 ERN1 ESR1 ESR2 ESRRA ESRRB F3 FAAH FABP1 FABP2 FABP3 FABP4 FABP5 FDFT1 FFAR1 FFAR4 FGFR1 FNTA FNTB FOLH1 FOS FTO FYN G6PD GABBR1 GABBR2 GABRA3 GABRB2 GABRG2 GABRR1 GCG GCGR GLRA1 GLUL GPBAR1 GPER1 GRIA1 GRIA2 GRIA4 GRIK1 GRIK2 GRIK3 GRIK5 GRK6 GRM1 GRM2 GRM4 GRM5 GRM7 GRM8 GSK3A GSK3B GYS1 HAO1 HCAR2 HDAC2 HDAC3 HMGCR HNF4A HPGDS HSD11B1 HSD11B2 HSD17B1 HSD17B14 HSD17B2 HSD17B3 HTR1A HTR1B HTR1D HTR1E HTR2B HTR4 HTR5A HTR6 ICAM1 IGF1R IKBKB IL6 INSR ITGAL ITGAV ITGB2 ITGB3 JAK1 JUN KDM3A KDM4A KDM4C KDM4E KDM6B KDR KEAP1 KIF11 LAP3 LCK LTA4H LTB4R LYPLA1 LYPLA2 MAOB MAPK1 MAPK14 MAPK3 MAPK9 MC1R MC4R MC5R MCL1 MDM2 METAP1 MIF MME MMP1 MMP13 MMP2 MMP3 MMP8 MMP9 MPEG1 MPI NEU3 NFE2L2 NGFR NOS1 NOS2 NOS3 NOX4 NPC1L1 NQO2 NR1H2 NR1H3 NR1H4 NR1I2 NR1I3 NR3C1 NR3C2 OAT OXER1 OXTR PDE4A PDE4B PDE4C PDE4D PDGFRB PDPK1 PGR PIK3CA PIK3CB PIM2 PLA2G10 PLA2G1B PLA2G2A PLA2G5 PLAU PNMT POLA1 POLB PPARA PPARD PPARG PREP PRKAA2 PRKAB1 PRKACA PRKAG1 PRKCA PRKCH PRKD1 PTAFR PTGDR PTGDR2 PTGER1 PTGER2 PTGER3 PTGER4 PTGES PTGES2 PTGFR PTGIR PTGS1 PTGS2 PTK2 PTPN1 PTPN11 PTPN2 PTPN6 PTPRF QDPR RAF1 RARA RARB RARG RBP4 ROCK1 RORA RORC RPS6KA3 RPS6KA5 RXRA RXRB RXRG S1PR1 S1PR4 SCD SERPINA6 SHBG SIGMAR1 SLC10A2 SLC16A1 SLC18A3 SLC1A1 SLC1A2 SLC22A12 SLC22A6 SLC6A1 SLC6A11 SLC6A12 SLC6A13 SLC6A2 SLC6A3 SLC6A4 SQLE SRD5A1 SRD5A2 STAT3 STS SYK TBXA2R TBXAS1 TERT TGFBR1 THRA THRB TLR4 TOP1 TP53 TRPM8 TSPO TTR TYMS TYR UGT2B7 VCP VDR WEE1
Column: 12884_2025_7999_MOESM2_ESM.xlsx-sheet_3-STS

Paper: PMC12379535
